Gene lists read by software from the paper's tables and supplementary files (Rummagene). Names were converted to human gene symbols, whatever the organism studied; row order is not kept.

Genes (1234): NAA15, IFT140, NLRP8, VWF, TANK, NRF1, INPP5A, DDX11, GTF3C2, INVS, WDR4, TRA2B, EEF1B2, NCSTN, STAT4, EVX1, PHF8, RCOR1, DTX3, EP300, CNOT4, FOXO3, ZNF382, HDAC8, CLIP1, RBM26, LGTN, TTC7B, FIZ1, PRMT3, DDX51, FBXO9, SRP72, HDGF, RBL1, MBD6, PFDN2, PIAS1, COPS7B, NLRP3, DDX42, BCAS3, NUP37, EPS8L2, TWIST1, DDX54, TP53, HIF3A, MLX, KPNA2, DNAAF5, IFT80, PRRX1, MCM7, ZNF611, TNPO2, IGHMBP2, SIN3A, MCPH1, RNF146, ZNF480, WDR59, SGTB, ZNF777, SMARCD1, E2F6, PDX1, APEX1, ASB10, NFATC3, PTBP3, ARHGEF1, TBL1XR1, WDR18, FOSL1, ZNF507, GTF2I, CCNC, CLOCK, STAT6, PBX3, TOPBP1, ZNF398, EWSR1, DDX1, TAF4B, H2AX, FBXW11, NLRP1, ZNF493, CDC27, CEBPD, SBF2, SMARCC1, MYC, NFKB1, WDR46, PARP2, TIAL1, MBNL2, SYNCRIP, MCM8, ZNF789, PKP3, ZMAT1, ARHGAP25, ARID2, ING4, MRPS17, TRIM5, ZNF337, CEP76, STAU2, WWTR1, RFX1, MEX3D, NIPA1, PAFAH1B1, LNPEP, UBTF, ZNF675, OTX1, WDR43, RECQL5, ZNF333, FKBP4, DHX9, TRIM3, KPNA6, PWP1, RNF19A, SLF1, RAD54L, MCM3, RUVBL2, DCAF6, HOXA10, SAMD4B, HEYL, MCM2, BCL3, KAT2B, PARP9, ZBTB16, SOX4, RASSF7, FOXP3, RB1, ZC3H6, CELF1, UTP20, WDR74, RPA3, ZFY, BRIP1, WDR12, HNRNPD, RUNX3, RNF40, MXI1, TCF12, DDX3X, ASB16, MSH5, NOCT, ZNF644, SPRED1, ZCCHC14, WRAP53, BLM, UACA, SRSF1, ZNF263, LIMCH1, KLHDC4, HDAC2, DEDD, RPA1, SRSF9, RARB, ETS2, ASH1L, CPEB4, NUCLEOLIN, ESRP2, NAA50, POLR2A, RFX5, TCF3, BRD2, NAPA, CHD5, KPNA4, HMGN3, ERCC2, GTF2F1, PPARGC1A, APBB1IP, TRIM8, ZBTB7A, GRHL2, CREBBP, HEATR3, SATB1, TOMM34, TAF9B, PHF11, PDS5A, KLC3, ZNF419, NOLC1, CEP20, CLIC2, SLMAP, TCF4, OGT, MCM4, ZNF44, MAFF, RBX1, SPDEF, POLR3K, TCERG1, FBXW12, E2F2, CIITA, TAF1, MCM5, HNRNPF, CORO1C, TRIM13, CLPX, E2F8, GTF2H2, DDX17, SYMPK, ATF5, ZNF497, PBX1, PDRG1, CLIC1, CLIC5, ATF1, MTF2, HMGB3, CDC5L, POLA1, ZNF292, ZNF780B, ZNF778, FOXP1, CENPA, RFC2, AHR, PPARA, BHLHE40, RBM4B, RNPC3, MRPL44, PAX6, STAT1, FLI1, RFWD3, REL, PPP2R2B, PAXIP1, KLF6, MDN1, PHC3, EIF2S1, SOS1, GABPB2, GTF2H1, IRF4, STAT5A, DOT1L, SMG7, NCOR1, DBF4, PDLIM3, CBX3, DICER1, RNF32, RBM12B, GTF2A2, RXRA, BIN2, SAMSN1, EHMT1, PWP2, OBI1, RUNX1, RNF170, DDX31, PRICKLE3, ZNF776, ING5, WWOX, BBX, POU1F1, AP2B1, TCTN2, DEPDC1B, CTCF, ZNF670, IPO4, PHLDB1, NFE2, NR6A1, KMT2A, CELF2, ANK3, PSMD4, CHD2, GSC, LPP, SMAD3, DNMT1, DDX19B, GLI4, CHD6, PPP1R13B, TOX3, PRICKLE4, TCF7L2, PPIE, FUBP1, TERF2, ATF2, STUB1, SRSF10, TRAIP, ZNF146, WDR89, UHRF1, FANCG, G3BP1, SF3A2, MKRN2, ELF1, HNRNPM, PAX8, MTX1, PHIP, SREK1, LARP4B, CCNB1, HDAC7, SRSF11, RNF38, FKBP5, SMU1, MBD1, TIA1, RAD21, HNF4G, EZH2, JUND, HDAC4, PDCD11, KRT7, PROX1, PRDM8, CD74, VARS1, ZNF771, WDR1, ZNF346, ESR1, APEX2, PRR3, MSC, TP63, SFMBT2, INHBC, NOC3L, TOX4, EXO1, EP400, THOC6, MYOD1, BAZ2B, CCNF, FBXO11, PRICKLE2, CREB1, DUS3L, MAPK8IP3, CHERP, LONP1, SSBP3, ZBTB47, CREM, HMGB2, RPAP3, LHX3, TBCD, SUZ12, SPI1, SSBP1, PPP2R1B, AIP, RBM14, GLI2, SP2, RMDN1, RFC5, TRIM23, LANCL1, CTBP2, BOP1, CASP2, PRKRA, BRAT1, FOXN2, RBM12, KLHL7, SART3, STAT3, CALD1, LAMA4, ANAPC11, DHX8, RBBP5, CUL4A, CIZ1, TANGO6, REST, WDR36, HMG20B, RBMS3, SIVA1, CDX2, TREX2, MAZ, USF1, EIF4B, ZNF143, DDX50, POLR2I, NFE2L3, MESP2, CCNJ, ZNF12, RBPMS, RPL23A, KNTC1, POLL, ANKRD17, MIS18BP1, WIZ, PHLPP2, KRT19, SIX5, SIRT1, SF3B2, ZSCAN5A, ACBD6, NSD2, EML4, DDX20, RNF115, ZNF148, CBLL2, ZC3H8, SOX2, CUL4B, CIAO1, MYB, GATA4, BCL11A, PTBP1, NUP133, BUB3, ZNF219, ZC3H7B, PRB4, MSH6, MSH2, VAC14, STRN4, USH1G, NR5A2, CAND1, CANX, ZNF407, EZH1, PKNOX2, PPP1R12B, MKLN1, RGS6, DNASE1, ERI1, RPL26L1, PIWIL2, TRIM33, LCP2, DDX46, NFYB, DHX15, DCAF7, LARP4, POLDIP3, WDHD1, CHD1, RAE1, EPRS1, ZNF286A, GLS, RBBP4, AIMP1, TP73, ECT2, EIF4A2, PES1, SHC1, SNAI2, SNRNP40, IFT56, SAP30, KLHL42, KBTBD2, ARID3A, RIN2, NAA40, HDAC1, POU2F2, ZNF628, MYSM1, ZBTB7B, BATF, EBF1, SETDB1, SP4, COP1, CBLL1, DOK2, WDR3, DHX30, MYCN, DMWD, WRN, HOXB8, TAF6L, ELAVL1, TAF7, DDIT3, ZCCHC10, RFC4, RNASEH1, SCMH1, PLEK, ADNP, ZNF491, OSBPL7, COPS3, ATAD2B, MTA3, SRSF3, HSF2, MITF, ZSCAN25, KLF4, EIF3M, PCBP1, ANKRD16, ORC1, HLF, PATZ1, GTF2E2, RANBP1, DHX35, ESRP1, HOXA7, SF3B4, ADGRD2, TAL1, NPAS4, TRIM10, STAT2, ZNF708, ADAP1, FBXO38, CORO1B, SSB, BAZ1A, E2F4, BRCA2, ZNF451, SMARCA4, FANCM, RFXAP, PRH1, ING1, THAP1, LEF1, RARA, PRPF4, WRAP73, RBM8A, CORO1A, GTF3C3, ZBTB20, FZR1, RNGTT, FOXN3, TCF15, CEBPA, TAF5L, HDAC9, ZNF655, ZNF582, TGFB1, FOXA1, CCNE1, NIBAN2, NFIB, PARP10, ZNF593, ANKRD12, RABEPK, ZNF227, ZFP28, MTMR3, CHD9, HNF4A, PSMD10, EIPR1, CTNNB1, DDB1, TRIM65, INTS14, ZNF460, NCBP2, LMAN1, TFCP2, TRAF4, CEBPB, JUNB, POLR2L, PSPC1, SYNJ1, SSRP1, SEH1L, KPNA1, IGF2BP3, ACIN1, QKI, PNO1, BRF1, THRB, TFAP2C, ZNF217, RPS3, ELK1, POLD1, TAF5, RFX3, MRPL24, NCAPD3, MATR3, TBC1D31, NEDD1, USF2, SREBF2, TRIM27, ZNF318, EEF1G, PHETA1, ZBTB33, ANKRD28, XBP1, TBX10, RRP9, ZNF804B, COPA, RUNX2, CNOT7, PSMD3, POU5F1, IRF7, KDM5B, RBM42, NUFIP1, EIF4A3, FAM90A1, PDPK1, DDX55, ZNF596, TPR, NBN, POC1A, RFXANK, FBXO22, ZBTB4, ZFP36, ZNF503, CDC40, FBXL17, KLF2, PPFIA1, NDUFS1, ST18, TAF15, NFKBIA, XRCC5, CACNA2D4, ZNF653, ELF3, TEAD4, STAT5B, HNF1A, GNB1, NFATC2, ZNF415, FBXL19, C8orf76, BACH2, HEATR1, SUPT16H, COPS4, ZBTB6, H2AZ1, ZNF664, FOSL2, ATAD3B, WDR77, POLR1H, E2F7, DCAF8, E2F1, RBM39, COPE, POLR2G, SOX9, MNDA, COL14A1, SOS2, ANAPC5, METAP2, RCOR3, NR1H4, SMARCA2, UTP18, TNRC6A, ERG, FOS, RBM6, HINFP, GCN1, CLIC4, CSTF3, CCNA2, NAA16, NUP50, ARPC1A, POLR2E, ZNF554, IGFBP5, TRPC7, RAD18, FOXK2, NSMAF, ELF2, GID8, H1-10, PRDM1, ASB12, IPO5, SMAD1, CTCFL, KATNB1, NARS2, DDX10, TRAF7, KLHL6, SCT, RNF126, ZNF552, FGD5, PCBP2, TFAM, FOXO1, MAX, ATF6, GLI1, ABT1, PHACTR4, GEMIN5, ASCC3, WT1, H2AZ2, ACAP2, POGZ, ZYX, NCOA1, LGALS9, CASP10, PSMD12, REXO4, DNM3, AR, VDR, DNAJC2, HMGA1, RNASEH2A, PWWP2B, SMC3, ALYREF, RNPEP, SNRPA, ARNT, WRNIP1, TCEA1, UTP15, PARP1, CHAF1B, FOXM1, NFIL3, HDAC6, MBNL1, LBX1, ZNF462, KLHL34, CNOT3, RACK1, TAF9, ATF4, NFIA, STIP1, CERS6, LMO7, DDX28, PITX3, TFAP2A, SRSF4, WDR6, SP100, PPARG, MIB1, TACSTD2, LYL1, CCNE2, POLE3, PDLIM4, ATAD3A, FOXD3, CSTF2, PFDN4, CKAP5, RUVBL1, IPO11, NR2C2, RC3H2, NIFK, SPAG9, MRPL23, SFPQ, DARS2, XRN2, ZNF473, HOXB7, LIG1, ZDHHC17, KLHL8, DNAAF9, DDX59, ZNF446, APC, KANK1, KRR1, FBXL18, CARD9, NCAPD2, IRF8, ESRRB, KPNA3, NR0B1, CTNND1, NLE1, SAFB, KBTBD4, DISC1, CREBZF, RBM19, ZNF207, LGR4, ELK4, SRF, NFE2L2, ZBTB35, BMP15, SRCAP, TTC13, ZEB1, ZC3H7A, KLF5, PSMD6, ARMCX2, PNPT1, ZNF367, TTC27, FBXL7, SMARCB1, CDC20, COPS6, FOXL1, POLQ, SAMHD1, G3BP2, BMAL2, BTRC, PTTG1, BRCA1, WDR76, DND1, EPAS1, PLAA, AGPAT1, RNF7, ZNF358, RBBP7, PIAS2, ADAP2, ZBED4, PPARD, BRD7, KARS1, ZNF264, RECQL, ZDHHC13, POU2F1, SMARCC2, TFDP1, XDH, BACH1, ZNF423, NKX6-1, ZFYVE1, EGR1, GPR155, MAFK, PQBP1, NFX1, TREX1, PSMD11, ZNF564, RBBP6, ZMYND11, KPNB1, LDB3, HDAC3, HOXA9, HIF1A, CCNT2, ANTXR1, MAFB, AHCTF1, FBXO28, MRTFA, RAD54B, RLIM, RBM25, PML, MRPS12, ANKRD39, FOXJ3, MAPK8IP2, TBX21, ZNF317, MTX2, NFIC, ZMYND8, ATF3, TRIM28, XRCC6, IRF1, YY1, DDX19A, VHL, CCNB2, RBM28, CDX1, PSMD14, TTC28, WDR54, TMEM68, RBM5, SMAD4, LIMD1, ZNF548, KAT6A, CUL3, DOCK10, CPSF1, DRAP1, XPNPEP1, JUN, SNAI1, RNF138, R3HDM2, NR5A1, CFLAR, PTBP2, YARS1, GSTA4, FIS1, DNMT3B, SF3B3, TTC3, OTX2, HTATSF1, YOD1, FBXO5, PCBP3, TWIST2, SP1, PRB1, GDF11, NASP, PFDN6, COL6A1, FUS, GPS1, NANOG, DDX18, RORC, MTREX, ZNF25, PLA2G6, ZFHX3, DCAF13, DDX56, SCAF4, REXO1, DDX39A, MEF2A, TTF2, BCL6, NR2F2, SF3A3, ZNF84, RBM34, KANK3, HELLS, TRMT1, TNKS, SP3, SRSF2, RBM17, KLHL24, GRSF1, THOC3, PHF7, INTS8, ANLN, NCAPG2, GATA3, ZNF75A, IQSEC2, ARMC10, POLE4, IQGAP1, NFYA, E2F3, SKIC8, DUS2, ZKSCAN8, ANKRD44, PPIL4, ACAP1, MCM6, CLASP2, ANKRD13C, ATM, ATXN7, TRIM24, LIG3, ASXL1, RARG, CLASP1, NONO, RERE, CCAR1, TAF11, ZNF160, RBMX, SEC23IP, FOXP2, HSF1, EEA1, ELAVL3, SREBF1, PAX5, ZNF672, ETV4, BRPF3, PABPC1, SUGT1, ADARB1, CIRBP, DDX41, KRT8, MTA1, OSBPL9, KLHL18, HMX1, COPS5, BCLAF1, PITX1, ABTB2, MYBL2, RELA, FOXD1, TBP, CPSF6, DTL, ABL1, TEX10, NAT10, LGALS14, RNF6, ZMAT3, SMAD2, KLHDC1, PRPF40A, MEF2C, RBM22, NR1I2, NUMBL, WDR5, PSME4, ZUP1, FOXA2, BPTF, TRIM4, RAPGEF3, ZNF598, NOC4L, KLC1, NCOA2, PBRM1, TFE3, CNOT2, PA2G4, ZFP36L2, GABPA, GDF2, TCF19, BRAP, CSTF1, ANAPC1, HGS, IKZF1, SF1, ZCCHC7, ZNF384, CUL1, EIF5A2, YBX1, ZNF609, NR3C1, ARPC1B, SNRPB2, ZNF302, ATAD2, HNRNPH1, GATA2, AKT2, RECQL4, PGR, RETSAT, ZNF322, MIER1, COL6A2, PDLIM7, COL5A1, CREB5, GNB1L, ZNF638, APTX, TCF20, LHX5, ANK1, NFATC1, SARDH, NR4A1, PSIP1, DTX3L, CDC6, EEF1E1, ESRRA, IRF3, NCOR2, ANKFY1, PHKB, ALG1, ISG20L2, GSTO1, ASPH, TNRC6B, ILF3, DAPP1, ZBP1, TNKS2, BRD4, ARID1B, ERF, KDM6A, NCAPG, XPO1, KAT6B, SRSF7, NSD3, EIF1AX, LONRF2, ESR2, NFYC, HNRNPAB, SHBG, TMTC4, MRTFB, RXRB, NF1, ETS1, RPL8, RSF1, FGD2, KDM5A, GATA1, SOX10, ZNF567, NCF2, EPCAM
Column: mmc3.csv--TF
Caption: Supplementary Table 3

Genes (470): TCERG1, RNF40, TCTN2, DARS2, NR2C2, DCAF13, TCF20, SRSF2, LIG3, KLHDC1, TCF12, YOD1, STAT5A, DDB1, ZMAT1, SSBP1, CUL4B, SYNCRIP, TTC13, NFYC, CEBPB, DAPP1, CCNB1, NONO, RFWD3, TRAF4, RBL1, EGR1, PRRX1, NAA50, STAT1, ECT2, RIN2, TRIM28, ELF1, IGF2BP3, RFC4, FANCG, CTNNB1, FBXW11, WDR36, TRIM5, KNTC1, NUFIP1, NOLC1, ANAPC1, TRA2B, FOXP2, FOSL2, TRIM33, WRAP53, FOXJ3, ATAD3A, HEATR1, LIG1, LARP4, CDC27, GNB1, CCNA2, NDUFS1, TEAD4, ZBTB16, ZNF263, RCOR3, NFIA, WRN, RECQL4, DDX31, COPA, MYBL2, MRPL44, DHX8, ALYREF, DNAAF5, CELF1, ETS1, NCAPG2, RELA, DEDD, NFYA, SF3B3, NCOA2, RC3H2, JUN, RUNX3, BMAL2, TCF3, SMC3, MTF2, NEDD1, PAFAH1B1, ZC3H8, CNOT2, SCT, VARS1, GLI4, VWF, EBF1, IRF1, ASPH, KLC1, TFCP2, E2F7, KPNA4, REL, USF1, PRPF4, POLQ, PA2G4, GATA3, HSF1, PATZ1, CSTF1, INHBC, DEPDC1B, RNF6, ZBTB20, TREX1, TRIM23, HIF1A, RUVBL1, ZNF596, APTX, LIMD1, ZNF146, TFAM, ZNF493, CDC20, SP3, LARP4B, TNKS2, SPI1, DTL, POLR1H, ZNF778, EPAS1, TAL1, ADARB1, RBM12, SRP72, RNGTT, TOMM34, ATAD2, STIP1, HNF4A, GTF2H2, KAT6A, WDR89, E2F1, TRIM27, NCBP2, H2AZ1, SEH1L, TCF7L2, CHERP, CDC6, RARA, KLC3, LIMCH1, DDX39A, FOXK2, DDX51, TMEM68, POLR2A, SCAF4, NCAPD2, KPNA2, RBM34, CDC5L, CEP20, EPRS1, MBD6, RAD54B, EIF4A3, FOXM1, ZNF143, RFC2, FANCM, ZCCHC7, E2F3, CIAO1, ZNF423, NLRP1, OSBPL9, CBLL1, FBXW12, PRH1, TFAP2A, ATF3, GATA2, KDM6A, GTF2F1, MAZ, ACAP2, SIN3A, ZNF708, HNRNPF, HDAC1, RNF38, UACA, FBXO22, MKRN2, E2F6, POLL, SMARCC1, MCM7, ANKRD17, RGS6, PWWP2B, GABPB2, SREBF2, TRIM3, E2F4, CREB1, RLIM, CCNB2, MCM5, CTCF, DHX9, STAT3, ZCCHC10, WDR77, CANX, VHL, RPA3, RNF138, SF3B2, TEX10, NAA15, DDX59, HNF4G, BTRC, ARID2, ELK1, ATF1, RPAP3, CSTF2, RAD21, UBTF, MYB, TBP, DDX19A, CPSF6, AR, SAFB, GABPA, SRF, DDX11, POU2F1, HELLS, ABT1, SUPT16H, MAX, TRIM65, HGS, ABTB2, ZBTB6, ZBTB7A, ARID1B, PTBP3, ZNF407, NUP133, MCM6, GLS, NUP50, CFLAR, GID8, TTC28, ETS2, BAZ2B, ASB10, NIFK, RBM26, BRCA1, SHBG, HNF1A, GSTO1, WDR12, USF2, BRCA2, MAFK, XPNPEP1, ZKSCAN8, NUP37, TCF19, KARS1, EZH2, JUND, CCNE2, KBTBD2, SRSF1, ZC3H7B, TOPBP1, RXRB, SNRNP40, FBXO28, SYMPK, KDM5B, TAF9, PWP1, TP53, NOC4L, CCNF, MSH2, ZEB1, HNRNPD, YBX1, REXO4, WDR1, WDR5, NFIC, RBM28, RCOR1, RAE1, XRN2, FOXA2, CHD2, NLE1, ESR1, MCM4, ZNF473, PTBP1, RBBP5, DICER1, SMG7, FOXA1, PSMD10, SYNJ1, UTP15, INVS, DBF4, ELAVL1, SEC23IP, TAF1, RBBP4, FOS, RBM12B, ASH1L, PNO1, SP4, TNRC6B, E2F2, TFDP1, ARHGAP25, MCM2, MXI1, DNMT1, KPNA1, NANOG, CCNT2, NPAS4, ZNF503, NSMAF, SOS2, SFPQ, PHF8, ATF2, FBXO38, DDX42, SRSF9, BRIP1, CBLL2, POLDIP3, RPL26L1, XRCC5, BHLHE40, PRPF40A, TTF2, ZC3H6, MSH6, ZNF207, CPSF1, ING1, WDR4, CREBBP, SSBP3, PPARG, NR2F2, CNOT4, PSPC1, SRSF10, IPO5, CENPA, CBX3, CEBPA, DDX55, ZDHHC17, CHD1, CASP2, POLR2E, ZNF672, PSMD12, HDAC2, BACH1, UHRF1, EP300, MBNL2, RB1, HMGN3, ZNF644, TFAP2C, SAP30, PAX5, TAF11, IPO11, MKLN1, LDB3, ATAD3B, MYC, HNRNPM, TOX4, ZNF160, EIF4A2, PDCD11, CTCFL, NSD2, IFT56, ZNF638, ZNF771, WDHD1, DHX35, RBM14, BUB3, NUMBL, ARID3A, PTBP2, FOXN2, MATR3, ZBTB33, ANLN, RNASEH1, ELF2, ZBTB4, RAD18, SNRPA, NR3C1, TIA1, FBXO5, PPP2R1B, ZNF317, REST, ILF3, GTF3C2, ORC1, NCOA1, APC, NFKB1, POLD1, MRPS12, MBNL1, RNF170, MYCN, YY1, ZBED4, BOP1, AGPAT1, ANAPC5, NCAPG, G3BP1, PHKB, NR1I2, RXRA, ELAVL3, SMARCA2, UTP18, BCL3, DRAP1, GRSF1, RFC5, GATA1
Column: mmc4.csv--TF
Caption: Supplementary Table 4

Genes (108): THAP1, RAD21, EGR1, TAF1, TCF12, CEBPB, NFE2, STAT1, ZZZ3, SMARCB1, STAT2, BRCA1, IRF3, SP1, USF2, TAL1, MAFF, PRDM1, E2F4, RXRA, EBF1, REST, KAT2A, ZEB1, NFYB, SMARCC1, SMARCA4, HDAC8, POU5F1, HDAC2, FOXA1, RFX5, FOSL1, E2F6, ZNF263, HEY1, SREBF1, PAX5, BDP1, BCLAF1, SETDB1, BRF1, BCL11A, PPARGC1A, ETS1, NRF1, MAFK, CTCF, GTF2B, BCL3, GATA3, ZNF143, CTBP2, HMGN3, GATA2, ELK4, HSF1, SUPT20H, ZBTB7A, TBP, STAT3, SMARCC2, YY1, BRF2, CCNT2, NR2C2, PBX3, FOS, ZBTB33, USF1, CHD2, TAF7, CTCFL, BATF, WRNIP1, MAX, GTF3C2, SMC3, JUND, MEF2A, SUZ12, GTF2F1, ELF1, SIX5, SREBF2, IRF1, MEF2C, POLR3A, NELFE, E2F1, JUNB, TCF4, SRF, IRF4, MXI1, FOXA2, NANOG, GATA1, SIRT6, NFYA, HNF4G, FOSL2, BHLHE40, HNF4A, ATF3, SP2, POU2F2, ZNF274
Column: mmc2.csv--TF
Caption: Supplementary Table 2

Paper: PMC8426468
